Paper: PMC6415300 (part 1 of 2)
Source: Rummagene, which extracts columns of genes from supplementary tables. Genes are given as human symbols even where the study used another organism, and not in the table's order.

Column: 1427871.f2.xls-Sheet1-Gene_Name
Caption: Table S1: specific primers used for qPCR  Click here for additional data file
Genes (6): MCM3, MCM5, MCM2, MCM6, MCM4, MCM7

Column: 1427871.f4.xls-Sheet1-Differentially_expressed_genes_detected_by_RNA-Seq
Caption: Table S3: differentially expressed genes detected by RNA-Seq  Click here for additional data file
Genes (2348): CACNG4, ABCD1, PAQR8, H2BC8, DNAJA4, HSPB8, C12orf57, WNT7B, ZFYVE1, PRAG1, GNG13, ID2, OPTN, TMEM171, SUSD4, SRD5A3, H2AZ1, SLC66A3, CENPK, COPRS, ZGRF1, DACT3, ADAMTSL2, RAB36, COL26A1, FZD1, POLD4, RCOR2, RANBP1, MAOA, MYH10, NUP50, MND1, TANGO2, NUP205, OLFML2B, UCK2, TMEM158, CCDC188, DISP2, ABAT, S100A14, GALK1, ZNF132, ARRDC4, KEAP1, PDZK1, ATP1B2, PSRC1, ZNF185, WHRN, TIMM8B, E2F8, KCNK15, CLDN9, USP13, KCTD15, NCAPH2, RFC4, ARPP19, ATAD3C, EIF4G2, TOR3A, SLC25A27, SEPTIN6, CA4, ANXA10, SPEG, MROH7, ATP2A3, QTRT1, MBOAT2, FABP5, ZIC2, NUP35, CDC45, ZNF577, DCK, ZNF180, AADAC, XPO4, HLA-DOB, MRPL23, GDPD1, GINS2, CLIC3, TMEM243, MKNK1, FAM234A, PLAC1, CALHM3, FNDC3B, CYB5D2, ITGA9, FANCI, GMPR, ENPP1, PMEL, DYNLT4, SLC18B1, ZBTB46, TAOK3, CD164L2, CLDN19, C1QL1, ANKS4B, RPAP2, CYSTM1, COL16A1, LGALS3, PTGR1, MYBL2, TRAIP, URB2, NUCKS1, F2RL1, LIPH, TRIB3, SLC43A2, SMYD3, TM4SF5, HCAR1, DDIAS, GMNN, CYP1B1, PBDC1, RAB27A, SPATA12, THAP8, EDN2, DEPP1, TRMT11, ALOXE3, PXYLP1, TP53INP2, ARHGAP44, TLCD3A, DLX3, MYL9, HYCC1, MRPS2, DSCC1, MAMDC4, ITGA7, ZNF367, TCF19, PLPPR2, CHAC2, TOMM6, DUSP9, ATP8A1, FN1, TIMCC, EDEM2, ARHGEF39, NICN1, POLE, CTPS2, PDGFA, UAP1L1, RAB11B, GRIN1, CLU, CDCA3, TGFBI, IVD, TMEM37, GSTA1, ACBD4, DNAAF3, VASN, TNS2, SCN1B, MTFP1, ARRB2, ADI1, RTN2, DLX4, S100A5, SPATA6, FOXO6, MYCL, MTMR1, HLA-DPB1, KCNC3, MAGOHB, KIF14, DIAPH3, ALS2, KLK1, SPSB1, LRRC75A, GOLGA6A, UPK3A, CGB5, NEURL1B, SMIM14, CHURC1-FNTB, GINS4, ARID5B, ASF1B, BEST4, H2BC9, VWA7, KANSL2, KNDC1, CNTNAP1, TIGD6, GLIS1, CHRAC1, SCPEP1, CRYGS, SLC37A1, XPR1, S100A4, FAM131B, OCEL1, EMP1, PPP1R9B, PLD3, LZTS3, FEZF1, TBKBP1, SLC35G1, BNIP3L, ERVV-2, CDKN1A, LRRCC1, HTR3A, HSPE1-MOB4, CCL22, DIO3, PARPBP, TFPI, MYADM, ATP8B3, ACER2, SLC43A1, GRK4, WWC3, MKNK2, BSG, RFPL4A, TLN2, PABPN1, KIF1C, PJA1, RETREG1, SYTL2, CCDC24, SEMA6A, DNAJC18, TNC, ATAD3B, SCARB2, TTC9, SLC44A5, ZNF326, GGT7, IFI6, PCDHB8, LCE1E, DOCK11, HPDL, ANP32B, CPNE8, ZKSCAN1, MAN2B2, VWA5A, ERAP2, CNPY4, PLEKHG1, TECPR1, CASD1, GUCA2B, SLC28A2, INHBB, CDCA5, FAM78A, HAP1, ASCL2, SNAI3, FAM43A, TMEM278, PSMC3IP, STEAP4, RPL36A-HNRNPH2, GNAZ, IFIT3, TNPO2, GNAL, MTFR1L, UHRF1, CD81, BABAM2, WIPI1, CKM, FUCA2, SMARCB1, ZNF92, ADCY9, TSPO2, C4BPA, ANGPTL6, ANXA1, ISG15, CAMK2N2, RHOF, CAPN5, IL18, SUV39H1, KLC3, ZNF107, CCDC59, SNRPF, IRF2BPL, SLPI, AK7, AMDHD1, PAQR6, SREBF1, CYP4F2, LRP1, IL17REL, MPP2, KLF4, GUCA2A, MOCOS, RGS9BP, SPTSSB, BCKDK, TIMM21, MED18, MAD2L1, CDKN2D, SLC38A10, TRIM15, LRRC23, ST3GAL5, MCIDAS, PHOSPHO1, PLCE1, PCNA, TRABD2A, EBI3, KIF24, HDAC11, APBB3, ERMARD, SLC44A3, ARL4D, RPIA, HTR1D, P4HA2, QTRT2, FCGBP, ITGAX, DNAJC2, PREX1, FBXO44, H2BC21, RHBDD1, PKMYT1, NUP43, COL11A2, MICA, PLEKHG6, ZNF100, DEK, KIAA0513, TMEM52, ERN1, EDA, ARSI, TFDP1, H4C14, SYP, ZBTB2, KLF6, SNTB1, VBP1, CRB2, SH3PXD2B, GNMT, PCNT, AGRN, LRRC8D, GM2A, CXCR4, ALDOC, CARMIL3, FAM114A1, NUPR1, SLC39A13, SBK1, PCLO, TPPP3, RIBC1, IFNGR2, ATAD3A, SPC25, TDP1, RND2, MOGAT3, BAG2, P3H1, GTSE1, SLC2A4, TIMP2, PASK, EML2, ADRA2A, AUNIP, ASAH1, CCDC87, SLC33A2, ZNF556, ATG9B, PADI1, IRF7, FAM50A, ANAPC1, CCN3, MAOB, ASS1, SLC25A19, CEACAM5, BRPF3, APH1B, RDH10, RAB26, SH3PXD2A, RNF224, GRIK5, TMEM198, NR5A2, FOXS1, SPRR1B, CBX7, TMEM151A, MFGE8, NAE1, SEPHS1, AAMDC, BARX2, SPRYD4, NUDT19, HES2, DCLRE1B, GPR108, PRSS8, TAF5, SLC9A1, JADE2, ZMYND11, TYMP, NMRK1, SLC67A1, PTAFR, RNF39, DENND6B, PINK1, CALCOCO1, CDH1, PRSS12, EXOSC6, LMBR1L, GRID2IP, CYSRT1, PDCD5, HMGCL, RBMS1, PEDS1, TM7SF2, PPL, RASSF4, LMNTD2, DHRS4L2, SMIM22, SDC3, INO80B, ZNF695, DPEP1, TGFBRAP1, ZBTB38, HLA-DMA, DPYSL3, TNNC1, EID2B, COL5A3, MCM5, GPT, DRC12, RSPH3, KIF21A, TMEM268, DYRK3, SIK1, ARHGDIB, PRRG1, OPLAH, VARS2, ARID1B, KRT12, PRELP, UBXN10, GAL3ST4, CAMK1D, FAM174B, FAIM, FAM111B, KDM7A, MED27, ELOVL3, ZNF385C, ZCCHC24, TMEM139, ITGB6, SREK1IP1, AIFM2, MRPL9, SPOUT1, IFI30, GRAMD1A, NOL12, ADAMTS2, SLF1, MUC3A, PLA2G15, SEMA6C, APLP1, EBF4, OTUD1, TMPRSS6, LTBP1, GJC3, SGTB, NNT, E2F3, EGR1, UNC5B, GCNT1, RASEF, CYP39A1, POLD1, SMYD2, SIRPA, PIF1, NAB2, NCAPG2, FAM234B, LIN9, LACTB, MMS22L, HCFC1R1, WFDC2, IQCC, ATP13A4, SMAD1, SPP1, C11orf97, IL13RA1, SMG9, ERVV-1, SLITRK6, SAMD10, PDK4, C9orf40, MTBP, RABL6, POLE3, BMP7, SELENOM, CHST7, PNRC1, APOE, GABBR1, MSX2, RECQL4, NIPAL2, SYNGR3, SLC16A14, SERPINA5, NTSR1, DUSP4, CIP2A, RAET1G, DAPK3, RHOB, PGM1, SEC31B, SASS6, RFC2, MT1E, KPNA7, ARAP3, SPDEF, GEN1, H3C14, PPIF, IQGAP3, MAPKBP1, DUS3L, DEPTOR, GPR37, CCDC88B, CDK2, GXYLT2, TCN1, CDK2AP1, UCN, DDAH2, NOSTRIN, WNT3, C6orf89, TRIM31, EPHX4, IKZF3, HSPA2, PRR20G, ARRB1, BTBD17, DNAH1, ST6GALNAC2, BMP6, KLHL30, DISP3, PLGRKT, HAT1, BCL6, WDR62, SPAG7, SEMA3F, CXADR, HHEX, NPC2, GCNT3, MOSPD3, TARS1, SPINDOC, LRRN1, ORC6, ACAD10, RNF144A, AKAP12, SRSF2, MRPS15, CAP2, LRRC3, SACK1B, BMP8B, PRPH, H2AC6, DDX51, EPB41L1, ENPP4, CCDC191, HSPD1, SECTM1, PANK1, GSTA2, BRCC3, NDRG1, BORCS5, SGO1, FLRT3, USP2, SNRNP40, VWA5B2, SLC17A5, MSLN, ENTPD2, IDS, GSN, NDC80, ARHGAP4, VGF, DNASE1L1, LRRK1, GPR87, HNRNPH3, RNF215, LGMN, GPC2, CCS, F10, AMN1, ITPR1, OASL, PPP1R14B, RIMS3, MANEA, LRRC10B, APOBEC3F, MIS18A, CENPV, KRT86, FIRRM, CLSTN3, ADAMTSL4, HMGB1, TNFSF9, POC1A, TPPP, PTPRN2, TBX1, UGT1A1, GOLGA7B, TRAF1, CHD9NB, CIBAR2, RCN1, MXRA7, C21orf58, SLC8B1, FANCC, NUDT18, KISS1R, ZMYND10, INPPL1, THPO, RAD54L, NR6A1, DPPA2, CCDC69, CEBPD, SERPINB8, H2AX, MAPRE3, RIOK3, CD9, TRPM5, RAD51, RRM1, ING3, SMIM10L1, CACNA1S, CAV1, BMF, CWF19L1, FAR2, CCDC92, ARID3A, WDR31, MNMIP1, PIK3R3, UBE2Q2, DENND3, SAV1, C18orf32, IFIT1, PC, RASSF10, FMO4, TREX2, SCAMP5, YPEL2, CEP112, SGK1, ANXA6, SLC34A3, NSD1, MARK4, WBP2, LOC389831, JPH1, DYNLT3, DNAI1, IQGAP2, SRPX, CBARP, CLGN, NLGN2, IGSF9B, HAUS1, SCEL, CX3CL1, EXOC3L1, ULBP2, ZWINT, RNF223, RHBDL1, S100A1, RNASE1, GLB1L, SLFN5, NOTUM, CTSD, WBP11, PHF21A, PRC1, ELF4, ADA, FRMD8, DLG4, LIF, SYT7, IFITM2, SLC8A2, ENDOG, PIP5KL1, IGFL4, KCNMB4, PEDS1-UBE2V1, AQP3, ELF3, KRT20, RNASEH2B, HSPE1, HDGF, NATD1, PDE2A, SERPINE2, OSGIN1, CDCA7, KLK7, C5orf34, STAT2, MAPK8IP2, ANGPTL4, GMEB2, S100A16, CACNA1G, HLA-B, RHBDF2, MMAB, LIX1L, SIRT4, GPC1, SIPA1, NSMAF, POLA1, PDCD1, CEND1, GPR162, TOP6BL, PLCD3, PRAF2, EPHB2, IRS2, RPL3L, CRAT, XKRX, PLD1, EPC1, CDC6, OSGEPL1, CLCF1, AK4, H2BC5, SLC17A7, RAB40B, CD52, LHFPL3, MAPK15, PPP2R5B, CDCA4, NOXA1, EFNB2, ITM2C, VSIG1, RBM14, CST1, BLM, MAN1A1, ADGRF4, EXOSC9, HOXB13, ZC3H10, PPP1R1B, HOXD8, TRAPPC13, MCMBP, ARHGEF18, H3C15, IFRD2, WDR5B, PNPLA8, ANO1, H2AC20, TFAP2E, MMP24, HOXB4, TDRD7, PHF2, ARMH1, CENPQ, LIPA, MCM10, LAMP3, PLCG2, ZNF724, SYNPO, MICAL1, TGOLN2, FAM227A, SCIN, ATP2B4, TMEM11, MNS1, CSE1L, BRIX1, POLE2, ZNF217, RNF157, MYO19, CFAP53, DTL, FAM171A2, SMS, MRNIP, UNC13A, ABCB6, DUT, RPRD2, PTGS1, CDKN2A, KIF22, H2AC13, GGCX, TIMELESS, SLC30A4, TBC1D3L, SNRPD1, CHD3, FOXJ1, ZCCHC3, MICB, SLC25A42, MAP1A, TJP2, RCC1, ETFBKMT, FITM2, ANXA2R, ZNF443, ITGA5, ARHGEF37, BBS12, YPEL1, LIG1, COL1A1, TENT5B, SLC45A3, ADARB1, RTBDN, ST7, LRR1, STYK1, SLC40A1, FSTL3, DUSP16, TLE2, SCMH1, SLC71A1, ROPN1L, RGS3, IFT27, CDK4, NCAPD3, GIPC2, APMAP, CABP1, DNLZ, GIPR, WDR26, YPEL5, ELAPOR2, GPR137B, IBA57, PRAME, LGALS7, AXIN2, TSPAN7, CGB3, YDJC, SNTA1, DTX3L, CENPH, RAPGEF3, MARCHF3, TACO1, RAB3A, HOXD1, PGM2L1, MXD4, PLSCR1, OLFM2, ATP11C, CREB3L3, NUP54, AKAP7, CENPO, SEZ6L2, ARL4C, ARID1A, ARC, SLC12A8, ATAD5, SUSD3, CTHRC1, NUAK2, LAD1, NDFIP1, MRPL10, KIF23, MRM1, KLHL28, LGALS1, FLG, S100A3, SLC2A6, NEMP1, RTN4R, GNS, SH2D4A, EPPK1, GRIN2D, SMC4, XPOT, CPEB4, CCK, DES, TRIB2, SRSF1, HS3ST1, HSPA14, MAN1B1, NFKBIZ, CYP2U1, HLA-F, PALM3, XRCC2, FBXO4, DHX35, DIS3L, RXFP4, ITPR2, HNF4G, PHLDB2, HEMK1, ERICH2, CDT1, TNK2, TMEM63C, HLA-E, ASAP3, ANK1, MCM8, PLAAT3, RTEL1, AHNAK2, ONECUT3, MUCL3, RIPK4, ADCK5, MCM6, TMEM63B, SLC45A1, CYP2S1, MMP13, DNAJC9, GJB4, CDH17, CENPN, SPTBN4, TMEM238, ADAMTS6, IRS1, MTHFD2, PDP1, HAUS8, CACNA1H, RTN4RL2, TOR1A, RAB3IL1, KAT6B, BAK1, PEG10, MERTK, SEPTIN3, TTYH2, PRR5L, MCM3, ABHD8, GPR142, EEF1A2, THBS3, CD5, GPATCH4, KLK8, EFHC1, SENP6, ZNF219, ZC3H7B, C17orf67, ANXA3, CHAF1B, COL27A1, LGALS7B, DBP, MUC13, GLCE, UNG, MMP15, NME4, ANKMY2, TMEM170B, ZNFX1, SLC5A6, BIK, MT1F, SLC38A11, ZNF689, PLEKHB1, FIGNL1, H2AC8, ABCE1, ADPRM, ZG16B, GNAI2, TJP3, GBE1, PLCD1, MLKL, LSM6, RRAGC, CHEK1, HSPA4L, VKORC1, TMEM145, PARD6B, GLI4, H3C10, DLL3, IAH1, AAK1, ZMYND19, PRIMPOL, GALNS, RHNO1, N4BP3, DHRS4, HEXIM1, TMEM256, HNRNPD, USP35, NUDT15, SHCBP1, SPATA2L, MAPK8IP3, ADD3, TRIP13, PGC, TGM2, PLXNA3, PNPLA6, FLNB, CALD1, ATOH1, PON3, REPIN1, DLG5, MELK, CREBL2, ODAD4, TMPRSS11E, ARMH4, TCERG1, PPP4R4, AKR1C2, GSTT2B, TOE1, SLC9A3, POLA2, LIPG, TNFSF15, CHST5, GLIS3, CTTNBP2, TUBB4A, PDZD7, HOXC13, ATG2A, RGCC, MT1H, FAM131C, IL11RA, GOLIM4, GDPD5, C1orf115, E2F7, CALML4, EIF2AK2, C1QL4, SRMS, CCDC18, CACNA1I, BAZ2B, SNN, PSAT1, HHAT, TRMT1, C3, METRN, FAM220A, MCEMP1, LDHD, YPEL3, IQCH, HIVEP3, ABCA5, AGPAT4, OLFML2A, CRYM, RASSF5, GPX2, CORO1A, BCORL1, MTHFS, NPR2, HPCAL4, PER1, SMARCD3, RTKN2, XK, BIRC3, MPDU1, KCNH3, MATN3, CEACAM1, SLC35F2, UBR7, LANCL2, FAM149A, NANOS1, STXBP1, RNF138, SPC24, ABCG2, PGAM5, EFNA3, CYTH3, ATP6V0A1, EGR2, SFXN4, PBX3, RAC2, SPTBN2, KIRREL1, GPR179, SEPTIN10, NCOA2, CASP6, TMEM164, BID, HYAL1, FUCA1, AJM1, NEK5, GSTA4, ADAM8, MAST1, BBS9, RNF24, DMTN, POGLUT2, URGCP, RASL11A, SCRN1, BUB1B, NAP1L5, MPP7, IL36R, ZMAT3, CCNE2, PLK4, HPRT1, GPD1, KIF2C, ESPL1, CALML5, HMGN2, MCUB, PRKACB, FOXM1, SLC36A1, WDR74, PTPRS, TNFAIP3, MAPK13, ARHGAP11A, NPL, LRRC4B, NKD1, SBK2, ZNF862, KNTC1, ETFDH, NRBP2, TENT5A, SLC25A35, KCNK7, SOWAHB, SPINK1, NOS3, ALDH1A1, BFSP1, PKP1, SCAND3, TMEM8B, UBE2C, SHISA4, SESN3, HMGB2, MTCL1, SNPH, ZBTB1, HES7, CEACAM6, TUBA1A, B4GALT1, WNT10A, EZH2, FBXW4, E2F1, PCLAF, HNMT, DHRS2, PRXL2A, C11orf86, WDR4, CLSPN, CLTRN, HES4, KDM5B, CCN2, ANKRD24, SENP1, KNSTRN, ADAP1, CHAF1A, U2SURP, MINPP1, PSAPL1, PADI2, GNG7, TYW3, MYRFL, NEU1, RPS6KA2, AHSG, SLC52A3, ZNF519, TMEM39B, ROPN1B, FANCA, TMOD2, CSF1R, TIMP4, TMEM86A, MT1X, AADAT, MRPS26, HOXB2, L1CAM, WNT11, LSM5, PTGES, FUT7, TIPE1, CCM2L, RUNDC3A, PLA2G6, NHSL1, PRODH, NFIC, CLBA1, TTK, CCDC187, SUV39H2, ACTR3C, NKX2-8, RAD51AP1, PTP4A3, MEGF6, SLC6A9, TBCEL, POLD3, FADS3, FBXO5, RPRD1B, SUSD1, PBXIP1, HSPH1, NDST1, SMC2, PLIN4, NME1, LAMB2, CD83, CCDC136, BAG1, PRAP1, LGR4, TSR2, CNFN, ZNF385A, CCDC126, GOLT1A, SKA3, SKP2, PHF5A, ZNF613, ATF5, GLIPR2, FANCB, PLXNB1, HAUS2, TMEM61, FOXO1, PLK2, CBX4, HROB, UMPS, TAGLN, SOCS1, TEDC2, KIF20B, CLTCL1, NLRP7, CBR3, U2AF2, ADAMTS13, CNOT6L, ASTE1, VIM, PTPRU, SET, SEPTIN5, TXNRD1, CBLN1, MAT1A, CD55, ADAMTSL5, LASP1NB, WWTR1, BMP2, BRCA2, NGFR, DHDH, DENND4C, POLR1G, FOSL1, BTC, CD300C, SHC1, CLDN2, AOC3, LAMA5, EXOC6B, PPP1R14C, SFXN2, BRME1, BAIAP2, NCAPH, TLK1, PRR5-ARHGAP8, ZNF649, LGI3, GPRC5D, HEG1, KRT15, SLC35D1, LIMK2, BRCA1, C1QTNF8, TOPBP1, SLC4A11, HS2ST1, ERCC6L, DHRSX, PRR11, EIF2S3B, TCP11L2, MFNG, ALDH3B1, DPH2, DCAF15, CCL15, RNF213, RAB17, RFC3, RBMX, NDRG3, HS1BP3, CPT1A, H4C9, UFSP1, DGKQ, SLC27A1, RIBC2, TENM3, HNF1A, SRM, BIRC5, THEM5, ZDHHC11B, ESPN, SLC31A2, ACOT2, POLQ, SYK, DBF4, ZC3HAV1L, GTF3C6, ATRIP, MYO5A, SUSD2, SPR, IFT70A, LRRC73, DYNC2H1, PRTFDC1, TCOF1, SDR16C5, CFAP57, SERPINA4, GADD45B, PTPN9, WNT8B, MYO7A, HJURP, GPR173, EXO1, GAST, ALCAM, CCNA2, MTHFD1L, ACAT2, NPTXR, S100A9, NUDT7, SLC4A3, MTFR2, ZNF277, SEMA6B, MAP3K5, SLC16A2, KRT80, TMEM120B, DRC9, HLCS, VSIG2, ADRA2B, UFC1, TBC1D30, CGAS, RAD18, MRPL11, ITPKB, STIL, FBXO2, MRGPRE, LPXN, ZP3, ZNF280A, CDX2, KREMEN2, NXPH4, CYP2J2, ADSS1, SKA1, C8orf33, GABARAPL1, CSTF2, ZNF614, USP1, WEE1, ABCB10, GMNC, ABCA7, H3-3B, BICDL2, TELO2, APOL6, BRIP1, F2R, NMI, DNA2, DNAJC12, BCLAF3, SLC46A3, NASP, NEIL3, H2AC11, PDGFB, CDKAL1, LYAR, EAF2, DNHD1, RRM2, TANC2, ID3, ICAM5, PDE10A, CATSPERZ, SLC26A11, CFLAR, KRT13, TUBGCP4, TLK2, FKBP4, TRPV6, KIFC2, ZHX2, FAM222A, GPR153, METTL27, RND1, TMEM270, EXOSC8, PIK3CD, PAICS, CAMP, SFXN5, SULT2B1, HMOX1, ECPAS, NYAP1, PDLIM7, EEIG1, CREB3L2, DFFA, MCM4, CFB, CENPU, SPINK5, BTBD16, HNRNPAB, ENDOD1, TMOD1, FHL2, MVB12B, RELL2, SPAG1, CDC25A, MASTL, RAB6B, DHRS3, CDON, KIF3A, CHDH, STOX1, ZSWIM5, KIF18B, MLXIPL, KANK3, GPX8, VAT1, ZNF714, NRGN, GEMIN4, ZNF273, PDLIM5, ALYREF, GDI1, PANX2, CCDC88A, MAFB, ATN1, ACSS2, TONSL, TNFRSF21, JAG1, BLVRB, SPN, TTC39B, E2F2, WDHD1, TRABD2B, AHRR, SERINC2, HLA-C, CUL1, SAXO4, EME1, COL6A1, TRMT2B, ANKRD29, RAD54B, CERS2, UPK2, TIMM10, FGF9, CKAP2L, RAD1, TBXAS1, CBLC, DONSON, CIB2, ZBTB42, ATXN7L2, IL1R1, JADE1, SLC38A1, PARVA, MIX23, LCA5, CA9, AGMAT, MARCHF2, HCFC1, TOMM40, CPAP, CFD, SELENOP, FRMD4B, EVI5L, CRACR2A, CTIF, PRX, NHS, ROGDI, MAPK11, HAPLN3, PLEKHH2, ZNF827, TUBB2B, FAM3D, RNF32, NRXN2, IL17RB, HNRNPH1, FBXO32, NUP62, MAP2, C4orf46, ENOSF1, RPA2, DSEL, TFAP2C, C22orf39, TNFRSF11B, SGPP2, NTN5, SLC2A12, ERVMER34-1, PDGFRL, AHR, H4C12, GRAMD1C, NME1-NME2, TLCD2, AQP5, LRRC15, LRFN3, FOXO4, DSN1, DUSP5, PRKCQ, H2AC25, PSAP, FMC1, C1QTNF2, AGT, LSM7, SNAI1, CFAP70, ALOX12, SMPD1, GVQW3, NR0B2, MRTO4, CLCN5, KNL1, PPIH, WDR76, POLE4, LYPD3, HELLS, AZGP1, HCN2, GSTM4, GATA6, ATAD2, DNAJB2, GGACT, COL17A1, EFCC1, RBBP4, ZNF516, FOLR1, ARMC6, PIM1, MMP11, EFR3B, SAT2, MSRA, CDK5RAP2, SETSIP, TUBB, ZBED1, COBL, ASTL, EXD3, TTF2, CNOT9, EHHADH, MAP3K20, GRK5, CEP19, SH2D5, ALPK3, ENTPD8, PLEKHA2, HABP4, NUP153, NUP85, SAT1, RIN2, SLC29A4, TREML2, SATB1, PTK6, ZFPM1, CTSB, ANKRD45, DCTD, PRKAR1B, FAM229B, TMCC3, SAMD5, SCN4A, OPRL1, RCN3, PTK2B, CD99, EPHA1, CLCNKB, UBTF, ADGRB2, SENP7, ALDH1A3, SLC19A3, ELFN1, ASIC3, PIGW, SLC51B, MAPT, PPM1N, FANCD2, ZNF90, NPW, SMIM24, TTLL6, YIF1B, ZNF618, ATP6V0A4, RASD2, TM4SF4, CTC1, ADGRA2, CDCA8, CKS1B, IGSF9, ZNF611, HFE, CBR4, STAG3, AURKA, ATF4, TUSC1, BCAS4, AVEN, TXNIP, CHPF, PLXNB3, ALS2CL, CD14, TMEM98, OAS3, CENPM, INPP5J, MAN2B1, TUBA1B, CDK1, RASD1, HMGB3, EIF4A2, HNRNPA2B1, MOSPD1, HEYL, LAMB3, CAPN15, H4C15, SLC4A4, LOC102724428, TMCO4, CDKL5, VDR, FDX2, ACSL5, ASPHD2, WDR90, GAMT, GPR20, PLTP, SLC39A8, TMCC2, CDA, RAVER2, TSPAN1, PRIM1, LYST, BORA, EMID1, SLC16A13, TNFRSF10B, BCAM, ARHGAP31, CDHR5, CNNM2, LMF1, NIPAL1, MYH14, FANCG, TNFAIP2, OIP5, CAPN6, SMIM3, CTPS1, SRSF7, TRADD, RORC, REEP2, TNFRSF10A, TBX3, STK26, SAP30, DBF4B, MRPL39, LIN54, SULF2, PLK1, TICRR, KLLN, HIPK2, HBA2, ACSBG1, SLC7A7, EML6, DNMT1, NUP107, CSGALNACT2, MYZAP, DYNC1I1, PMEPA1, FGFBP1, CHST12, PEAR1, LIN52, KLF9, PKIB, PSMB10, NAGK, STAG1, PARP2, GPD2, FAS, NUF2, TTLL1, VRK1, RFC5, ASMTL, PHETA2, DOCK7, ANPEP, CAPZA2, PCDH1, YARS1, GJB3, ADPRHL1, LY6G5B, GJC2, SEMA3G, ZDHHC1, CHRM4, HDAC7, SLC30A1, MAPRE2, DHRS11, MCM2, PPRC1, TFCP2L1, VAV1, AQP11, COMMD4, TLE4, OVCA2, TTC27, MYH9, CGN, NSD2, ABTB1, KRT17, TMEM120A, MRPL37, LTBP4, C1orf53, ZNF775, EIF4E3, IER3, HELZ2, VSIR, ZNF736, HNRNPM, CYP26B1, KLHL24, SMIM1, SMIM29, SPAG5, LRSAM1, KIFAP3, SSBP3, LRP11, ITGB5, ANKRD52, CLIP2, ETNK2, CENPW, TCEAL3, MPPE1, ABCA2, SLC22A23, MIS18BP1, STAP2, NR4A1, CEMIP2, ZNF681, KCTD17, TMEM179B, SCGB2A1, APOC1, NFKB1, TEX19, DUSP1, TIFA, RAB3B, TMEM35B, FEN1, MZT2A, RHEBL1, HDAC5, TNNI3, ZNF93, MT1G, IGSF3, F12, TRIM66, ULBP1, ZNF710, CASP9, SARDH, PDE3B, PLIN5, CDH15, TACC3, EPHX2, ECI2, BEND3, MEIS3, URM1, SYNGR1, KREMEN1, KRT23, EXOC3L4, MCRIP1, ZNF774, SPMIP1, GBA1, CCDC152, GPC4, ANO8, ZNF738, AGR3, MTHFR, CTSL, MOCS1, NEURL1, ANKRD34A, RHOU, FCHO1, FGD3, RELT, CDKN1C, C2CD4C, PCYOX1L, ACSL3, ACAD11, L3MBTL2, RGL1, SEMA4F, LIME1, XRCC3, PSMB9, SLC25A41, C1orf116, DCLRE1A, ADAMTS7, PTGER1, LMTK3, ZSWIM6, MYO15B, TPM2, UTP20, PHF6, STMN3, TYMS, HSPA12A, BARD1, DOCK4, KLF15, TFR2, SLC38A5, SELL, SH3BP5, PAOX, PLBD1, ENPP5, GTF2IRD2B, MAP2K4, SMIM10L2A, PRSS35, EVL, FAT1, MAIP1, PTGR3, TNFRSF1B, DNALI1, TTLL7, BUD13, LMNB1, PORCN, TENT5C, TMEM97, CERCAM, FLYWCH2, HHIPL2, ZNF785, ITPRIP, AEN, PHF19, ESCO2, NKD2, DTYMK, PAGR1, ARG2, PPM1J, CHST3, DUSP18, RMI2, BAZ1A, P4HTM, MT2A, SUCNR1, MTSS2, SRXN1, FERMT1, PDCD7, NXPE3, BIN2, GTF2I, ZBED3, IL17RD, ZNF608, LIPE, CST4, NUMBL, NRTN, GALT, CTSK, EPS8L3, TSPAN33, CGNL1, STAMBPL1, PLIN3, MTHFD1, CCPG1, HASPIN, DPYSL2, AURKB, MEPCE, RCC1L, TCEAL8, PLCXD1, PADI3, SULT1A2, A4GALT, MTMR2, ARSA, TFAP4, KCNH2, GRK2, SRCIN1, GFY, TXNRD2, MYB, H1-2, CAPN11, CADM4, PBK, RHOV, SERPINI1, SERINC5, PALM, GINS1, LRRC56, YRDC, KIF15, TNFSF12, PHC2, CLCNKA, EGFL7, EPHB6, RFWD3, RASL10B, KRT19, CD79B, SLC7A11, H2BC4, GPR158, CABLES1, VMAC, TRIM29, GJA3, ADRB1, TINAG, P2RX4, PPFIA3, GPR35, PRKCG, RETSAT, HGD, SEMA7A, UBE2L6, MCM7, MMEL1, TP53INP1, HSPA8, PLAAT2, PLD2, TMEM216, TAFA3, OTUB2, ZBTB14, RWDD4, POLR3K, NPC1, SETMAR, LOXL4, KRT81, NES, SELENBP1, POGLUT3, SERPINH1, SIGLEC15, TRDMT1, KLHDC7A, CPLX1, ABCA1, ARHGEF40, F11R, BGN, MMP10, PMF1, ACADSB, ABCG1, ZNF680, MAP4K2, EPHB3, CEP152, THBS1, IRAK1, LRATD2, DHTKD1, DEFB1, CHRD, HLA-DRA, PCOLCE, DHFR, TMEM74B, C1R, MAFA, ALDH3B2, CTSV, GAA, BAIAP3, C1orf159, CENPL, MGST1, FZD9, MAP3K12, RIF1, ZNF70, FBLN5, SNCG, RBL1, NDRG4, MAPK8IP1, IL1RN, ATG4A, H2BC26, DNAJC6, TMPO, NFKB2, LRG1, HK2, SKAP2, AOC2, CRISPLD2, CELSR2, BRSK2, EPOR, METTL4, TP73, RRAS, CAPN12, GINS3, CHST13, RBP7, SERPINE1, TESK2, LCN15, TAF1A, PEX11G, CPVL, IFITM10, TEF, PATZ1, DUS1L, KIF3C, SCARF2, GALNT4, ORC1, RABAC1, RALGPS1, PRSS23
